Paper: PMC5915386 (part 2 of 2)
Gene lists read by software from the paper's tables and supplementary files (Rummagene). Names were converted to human gene symbols, whatever the organism studied; row order is not kept.

Column: 41467_2018_3910_MOESM6_ESM.xlsx-all_phewas-gene_name
Caption: diseases, and autoimmune diseases (Supplementary Data 2)24. We then performed association analyses between the **3**  Supplementary Data 3
Genes (2197): A2ML1, AAAS, AAGAB, AAMDC, ABCA10, ABCA13, ABCA3, ABCA7, ABCA8, ABCA9, ABCB5, ABCB6, ABCC11, ABCC12, ABCC2, ABCC3, ABCC6, ABCC9, ABCG2, ABCG8, ABHD12B, ABHD18, ABHD4, ABITRAM, ABTB1, ACACB, ACAD10, ACAD11, ACADSB, ACBD5, ACCSL, ACKR1, ACKR2, ACOT11, ACOT12, ACOT13, ACOT4, ACOT6, ACOT8, ACOX2, ACOXL, ACSL6, ACSM1, ACSM3, ACSM4, ACYP2, ADAM18, ADAM2, ADAM20, ADAM33, ADAMTS1, ADAMTSL4, ADCK2, ADCY10, ADCY4, ADGRD2, ADGRE1, ADGRE2, ADGRE3, ADGRF3, ADGRF4, ADGRG1, ADGRG7, ADHFE1, ADORA2B, ADPRH, ADTRP, AFG3L2, AFMID, AFP, AGBL1, AGBL2, AGBL3, AGK, AGL, AGMO, AGR3, AIFM3, AIRIM, AK8, AKAP13, AKAP3, AKNA, AKNAD1, AKR1A1, AKR1C2, AKR1D1, AKR1E2, ALAD, ALDH1B1, ALDH1L1, ALDH1L2, ALDH3A1, ALDH3A2, ALDH5A1, ALG12, ALKBH1, ALKBH3, ALLC, ALOX15, ALOX15B, ALPK1, ALPK3, ALS2CL, AMBN, AMER2, AMPD1, AMZ1, AMZ2, ANGEL1, ANGEL2, ANGPTL6, ANGPTL7, ANKAR, ANKDD1B, ANKK1, ANKLE2, ANKMY1, ANKRD26, ANKRD30A, ANKRD35, ANKRD36, ANKRD42, ANKRD46, ANKRD55, ANKRD60, ANLN, ANO10, ANO2, ANO5, ANO6, ANO7, ANP32E, ANXA7, AOAH, AOC1, AOC2, AP4E1, AP5Z1, APEX1, APOA5, APOB, APOL3, APTX, AQP2, ARGFX, ARHGAP10, ARHGAP11A, ARHGAP24, ARHGAP9, ARHGEF26, ARHGEF38, ARHGEF39, ARL11, ARMC2, ARMC6, ARMH4, ARMS2, ARSG, ARSJ, ARV1, ASB13, ASB15, ASB6, ASB8, ASCC1, ASH1L, ASIC3, ASL, ASPG, ASPM, ASPSCR1, ASS1, ASTE1, ATG4C, ATG7, ATIC, ATP10D, ATP11A, ATP11B, ATP13A2, ATP13A5, ATP1A4, ATP6V0E2, ATP6V1G3, ATP7B, ATP8B3, ATP8B4, AUNIP, AURKB, AURKC, AVPI1, AZU1, B3GALNT2, B3GNT6, B4GALNT2, B4GALNT3, BAG5, BBC3, BBOF1, BBS10, BBS2, BBS4, BCAP29, BCAR1, BCAS1, BCAS4, BCHE, BCS1L, BDKRB1, BDNF, BEGAIN, BEST2, BEST4, BFSP1, BHMT2, BICDL2, BID, BIRC5, BIRC6, BLM, BMAL2, BMP1, BNIP1, BORA, BRCA2, BSCL2, BTNL8, BTNL9, BUB1B, C10orf53, C11orf21, C11orf65, C12orf56, C16orf96, C17orf107, C19orf25, C19orf44, C1orf105, C1orf141, C1orf185, C1orf53, C20orf202, C20orf96, C22orf23, C22orf31, C22orf39, C2CD3, C3AR1, C3orf18, C3orf52, C4orf33, C5orf52, C6orf132, C6orf52, C6orf58, C7, C8B, C8orf34, C8orf74, C9, C9orf152, C9orf43, C9orf85, CA1, CA12, CA14, CABLES1, CABP2, CABP4, CAGE1, CALCOCO1, CALHM1, CALHM2, CALHM6, CALML4, CANT1, CAPN12, CAPN14, CAPN8, CAPN9, CAPNS1, CARD16, CARD6, CARD8, CARD9, CARHSP1, CARMIL3, CARS2, CASC3, CASP10, CASP12, CASP4, CASP5, CASQ1, CATSPER4, CATSPERG, CATSPERT, CBR3, CC2D2A, CCBE1, CCDC125, CCDC127, CCDC14, CCDC141, CCDC149, CCDC150, CCDC154, CCDC158, CCDC163, CCDC17, CCDC170, CCDC171, CCDC183, CCDC191, CCDC198, CCDC27, CCDC28A, CCDC30, CCDC32, CCDC38, CCDC39, CCDC40, CCDC57, CCDC63, CCDC66, CCDC7, CCDC70, CCDC81, CCDC87, CCDC9, CCDC97, CCER1, CCL26, CCL4, CCNL2, CCR5, CCRL2, CCS, CCT6B, CCT8L2, CD109, CD163L1, CD180, CD1E, CD200R1L, CD207, CD244, CD247, CD300LB, CD33, CD36, CD38, CD5L, CD84, CDC20B, CDC42BPA, CDC42EP1, CDH15, CDH2, CDK11A, CDK12, CDK15, CDK3, CDKL1, CDKL3, CEACAM21, CEACAM7, CEACAM8, CENPF, CENPM, CENPQ, CEP120, CEP128, CEP152, CEP164, CEP250, CEP290, CEP295, CEP78, CEP95, CES1, CES3, CES5A, CFAP100, CFAP119, CFAP126, CFAP141, CFAP144, CFAP210, CFAP251, CFAP263, CFAP43, CFAP46, CFAP58, CFAP61, CFAP68, CFAP74, CFAP97, CFHR2, CFHR3, CFL1, CFLAR, CFTR, CGN, CHAC2, CHCT1, CHD1L, CHD9, CHDH, CHIA, CHID1, CHLSN, CHPF, CHPF2, CHRNA3, CHRNA6, CHRNB4, CHRND, CHRNE, CHRNG, CHTF18, CIB3, CILP, CIMAP2, CIMIP1, CIMIP2A, CIMIP2B, CIMIP2C, CIMIP4, CIROZ, CLBA1, CLCA2, CLCA4, CLCN1, CLCNKA, CLCNKB, CLDN20, CLEC2A, CLEC4E, CLEC4M, CLEC7A, CLHC1, CLINT1, CLIP1, CLMB, CLN5, CLPB, CLUL1, CLYBL, CMYA5, CNBD2, CNGA1, CNGA4, CNGB3, CNKSR1, CNMD, CNR2, COL15A1, COL16A1, COL22A1, COL4A3, COL4A4, COL6A5, COL6A6, COL7A1, COMMD3, COPZ1, COQ9, CORO7, COX6B2, COX8C, COXFA4L2, CP, CPA4, CPA6, CPB1, CPED1, CPNE1, CPSF4L, CPVL, CPZ, CR2, CRACR2B, CREG2, CRISP3, CROT, CRYBA2, CRYBG2, CRYGN, CSKMT, CSNK1G1, CSPP1, CST3, CST8, CST9L, CSTB, CTC1, CTNNBIP1, CTRL, CTSE, CTU2, CUBN, CUTC, CWH43, CXCL8, CXCR1, CYB561D2, CYLC2, CYP1A1, CYP27A1, CYP2C18, CYP2F1, CYP2R1, CYP2W1, CYP3A5, CYP4B1, CYP4F3, CYP7A1, CYYR1, DACT2, DAND5, DAP, DAPL1, DBH, DBN1, DCDC1, DCDC2B, DCHS2, DCLRE1A, DCST1, DCST2, DCSTAMP, DCT, DCTN6, DDC, DDTL, DDX20, DDX31, DDX41, DDX55, DDX59, DDX60, DDX60L, DECR1, DEFB112, DEFB126, DEFB128, DELE1, DENND2D, DENND4C, DERL2, DESI1, DGAT2, DGKE, DGLUCY, DHDH, DHRS2, DHRS7B, DHX57, DHX58, DIAPH3, DIO1, DIS3, DISP3, DIXDC1, DLEC1, DMAC1, DMAC2L, DMBT1, DNA2, DNAAF1, DNAAF4, DNAH10, DNAH11, DNAH14, DNAH17, DNAH2, DNAH3, DNAH7, DNAH8, DNAI1, DNAI4, DNAI7, DNAJA4, DNAJB7, DNAJC21, DNAJC28, DNAJC5B, DNAL4, DNASE2B, DNHD1, DNMT3L, DOC2A, DOCK2, DOK3, DOLK, DPP4, DPRX, DPY19L4, DPYD, DQX1, DRAM2, DRAP1, DRC1, DRC12, DSC2, DSC3, DSG4, DST, DSTYK, DTNBP1, DTX2, DUOX1, DUOX2, DUSP18, DUSP22, DYDC2, DYNC2LI1, DYNLT2, DYNLT5, DYRK3, DYSF, DYTN, DZIP1L, DZIP3, EAF2, EAPP, ECD, ECHDC2, ECI1, ECRG4, ECT2, ECT2L, EDN2, EEF2K, EEFSEC, EFCAB12, EFCAB13, EFCAB5, EFCAB6, EFS, EGFL7, EHBP1L1, EHHADH, EIF2B1, ELOA2, EMB, EMC1, EMC10, EMC9, ENDOG, ENDOU, ENDOV, ENO3, ENOSF1, ENPEP, ENPP3, ENPP5, ENTPD4, ENTPD7, ENTPD8, ENTREP3, EPB41L4A, EPCAM, EPDR1, EPHA1, EPHA10, EPN3, EPOR, EPPK1, EPSTI1, EPX, EQTN, ERCC3, ERCC6, ERGIC1, ERICH3, ERMAP, ERMP1, ERN2, ERV3-1, ESD, ESPL1, ESYT3, ETFBKMT, ETV2, EVPL, EXD3, EXO1, EXO5, EXOC6B, EXOSC9, EXTL1, EYS, F11, FAABTP, FABP4, FADS1, FAH, FAM13A, FAM151A, FAM161A, FAM186B, FAM187B, FAM216A, FAM216B, FAM221A, FAM227B, FAN1, FANCA, FANCC, FANCF, FANCL, FANCM, FANK1, FASTKD1, FASTKD3, FBXL6, FBXO11, FBXO40, FBXW10, FBXW10B, FBXW2, FBXW8, FCGBP, FCGR1A, FCRL1, FCRL4, FCRL6, FETUB, FGF11, FGFBP1, FHAD1, FIBCD1, FIG4, FIGNL1, FIRRM, FITM1, FKBP7, FLG, FLG2, FMO2, FMO3, FMO4, FN3KRP, FNDC7, FOCAD, FOLR3, FOXL2NB, FOXP2, FOXRED1, FRMPD2, FSCN3, FSD2, FUCA2, FUT2, FUT6, FYRD1, G6PC1, GAA, GAB4, GABRA6, GADD45GIP1, GAL3ST2, GALNT14, GALNT8, GANC, GARIN1A, GARIN4, GARIN6, GAS2L2, GATD3, GBGT1, GBP4, GBP5, GBP7, GCA, GCK, GCKR, GCNT1, GCNT3, GCSAML, GDA, GDF1, GDF11, GDF9, GDPD3, GEM, GFPT2, GGA2, GGN, GHRHR, GHSR, GIMAP2, GIMAP6, GIPC2, GJA10, GJB2, GJB4, GJB7, GJE1, GLE1, GLIPR2, GLIS1, GLMN, GLT6D1, GLYATL1, GMIP, GMPR, GNAS, GNAT3, GNLY, GNPTAB, GNRH2, GOSR2, GPATCH2L, GPD2, GPLD1, GPR108, GPR135, GPR142, GPR148, GPR151, GPR156, GPR162, GPR179, GPR31, GPR35, GPR68, GPR87, GPRC5A, GPRC5C, GPRC5D, GPRC6A, GPRIN1, GPSM2, GPT, GPX3, GRAMD1A, GRAMD1C, GRAMD2B, GREB1, GRIN2C, GRM3, GRM6, GRP, GSC2, GSDMB, GSTA5, GSTM4, GTF2F1, GUCA1B, GUCA1C, GYPB, GYS2, GZF1, H3-4, H6PD, HABP2, HACD1, HACL1, HACL2, HAL, HAP1, HARBI1, HAS1, HAUS3, HCAR3, HDHD5, HEATR4, HEATR6, HEATR9, HEMK1, HEPACAM2, HHIPL2, HHLA2, HNF1A, HORMAD2, HOXC6, HOXD12, HPGD, HPR, HPS4, HPSE, HPX, HRNR, HS1BP3, HSD17B13, HSD17B2, HSPA9, HTR3D, HTR3E, HTRA4, HUS1, HYAL4, HYDIN, HYI, ICA1L, ICAM4, ICE2, IDI2, IDO2, IDUA, IFI27L1, IFI30, IFI35, IFIH1, IFIT1, IFITM5, IFNA5, IFNE, IFNK, IFT140, IFT172, IGDCC3, IGFBP6, IGFN1, IGSF10, IGSF5, IGSF8, IL11RA, IL12RB2, IL17B, IL17RA, IL17RB, IL17RC, IL20, IL33, IL34, IL36B, IL37, INCA1, INHBE, INKA2, INPP5B, INPP5D, INSC, INTS9, IPO5, IQCB1, IQCC, IQCE, IQCJ-SCHIP1, IQCN, IQGAP3, IRAK3, IRF3, IRF5, IRX6, ITGA1, ITGA10, ITGA7, ITGAD, ITGB2, ITIH2, ITIH4, IZUMO1R, JAML, JMJD4, KATNA1, KATNIP, KBTBD12, KBTBD3, KBTBD4, KCNE2, KCNG4, KCNH2, KCNH6, KCNJ1, KCNJ16, KCNK18, KCNN1, KCNRG, KCNS3, KCNU1, KCTD19, KEL, KIAA0408, KIAA0586, KIAA0753, KIAA0825, KIAA1614, KIAA1755, KIF16B, KIF19, KIF20B, KIF24, KIF4B, KIF6, KLC3, KLF1, KLF17, KLHDC1, KLHDC4, KLHL17, KLHL35, KLHL38, KLK10, KLK12, KLK6, KLKB1, KMT2E, KNG1, KNSTRN, KNTC1, KPTN, KRT24, KRT26, KRT31, KRT36, KRT39, KRT75, KRT76, KRT77, KRTAP1-1, KRTAP19-6, KRTAP21-2, KRTAP24-1, KRTAP27-1, KRTAP4-7, KRTAP5-1, KRTCAP3, KTI12, KYAT3, L3MBTL1, LAIR1, LAIR2, LAMA1, LAMB3, LAMC2, LARS1, LCE5A, LCMT1, LCN12, LDHAL6A, LEKR1, LENG9, LGI4, LIG4, LILRA2, LILRB4, LIMS1, LIPC, LIPF, LIPK, LIPT1, LLPH, LMBR1, LMBRD1, LMNTD1, LMO7, LNX1, LOXL4, LPA, LPIN3, LPL, LPO, LRCH3, LRIG1, LRIT1, LRMDA, LRPAP1, LRR1, LRRC14B, LRRC34, LRRC39, LRRC43, LRRC69, LRRC74A, LRRC75B, LRRIQ1, LRRK2, LRRN4, LRTM1, LRTOMT, LSMEM2, LSR, LTBP2, LTV1, LURAP1L, LXN, LY6K, LYG1, LYG2, LYLDT1, LYNX1, LYPD3, LYRM1, LYRM2, LYSMD1, M1AP, MAB21L3, MAD1L1, MADCAM1, MADD, MAF1, MAGI1, MAJIN, MAMDC4, MAN2A2, MAN2B1, MAN2C1, MAP3K19, MAPK15, MARCHF10, MARCO, MARK2, MARVELD2, MASP1, MATN2, MATN4, MBIP, MBOAT1, MCCC1, MCEE, MCM4, MCMDC2, MCTP2, MDP1, ME1, MEAK7, MED16, MED31, MELTF, MEP1B, METTL17, METTL21A, METTL4, MFRP, MFSD11, MGAT4C, MGST2, MIB2, MICAL1, MICAL2, MICU2, MICU3, MINDY1, MINDY4, MIPEP, MLIP, MLKL, MLPH, MMAA, MMAB, MME, MMEL1, MMP1, MMP21, MMP27, MMP8, MMRN2, MOB3C, MOGAT1, MOK, MOSMO, MPL, MPO, MPPE1, MPRIP, MPZL2, MRI1, MRNIP, MRO, MROH2B, MROH7, MROH8, MRPL15, MRPL39, MRPL43, MRPL52, MRPS18A, MRRF, MRTFB, MS4A12, MS4A2, MS4A6A, MSLN, MSR1, MSRB1, MSS51, MST1, MST1R, MTERF1, MTFR1L, MTG2, MTHFD1, MTHFD1L, MTHFR, MTMR11, MTNAP1, MTRF1, MTRFR, MTRR, MTURN, MUC16, MUC17, MUC4, MUC6, MUC7, MVP, MXRA7, MYBBP1A, MYBPC3, MYBPHL, MYCT1, MYEF2, MYH7B, MYLK4, MYO15A, MYO18A, MYO18B, MYO1A, MYO1F, MYO3A, MYO5A, MYO5B, MYO7B, MYOF, MYOM2, MYOM3, MZB1, NAA11, NAALADL2, NACA, NAGA, NAT1, NAT10, NBAS, NBPF10, NBPF3, NCAPD2, NCAPH2, NDUFA13, NDUFA5, NDUFA6, NDUFAF5, NDUFB7, NDUFS3, NDUFV2, NDUFV3, NEBL, NEDD4, NEIL1, NEK2, NEK4, NEK7, NEK8, NEK9, NEURL2, NF2, NFKB2, NGLY1, NHSL1, NIBAN1, NIF3L1, NIFK, NIPSNAP3A, NIPSNAP3B, NISCH, NKD2, NKIRAS1, NKX2-5, NLN, NLRP12, NLRP13, NLRP2, NLRP4, NLRP5, NLRP6, NME3, NME7, NME8, NMI, NMRK2, NOBOX, NOC3L, NOD1, NOL3, NOLC1, NOP53, NOX5, NOXO1, NPAP1, NPC2, NPHP3, NPHS1, NPL, NPSR1, NREP, NRIP2, NSUN4, NT5C, NT5E, NTHL1, NUBP1, NUDT1, NUDT16, NUDT16L1, NUDT17, NUDT18, NUDT22, NUDT7, NUF2, NUMBL, NUTM1, NVL, OARD1, OAS1, OAS3, OBSCN, OBSL1, OCM, ODAD2, ODAPH, ODF2L, OGFOD2, OLFML1, OOEP, OOSP2, OPN4, OPRK1, OPRM1, OR10A6, OR10Q1, OR10R2, OR10T2, OR10X1, OR11H4, OR13A1, OR13C4, OR13C5, OR13C8, OR14K1, OR1F1, OR1M1, OR1N2, OR2B11, OR2D3, OR2T2, OR2T4, OR2W3, OR3A1, OR4D10, OR4D6, OR4D9, OR4F15, OR4K1, OR4M2, OR51B5, OR51E1, OR51G1, OR51G2, OR51I1, OR51I2, OR52A1, OR52B4, OR52I2, OR52L1, OR52M1, OR52N4, OR52R1, OR56B1, OR5AP2, OR5AU1, OR5B12, OR5M1, OR5M11, OR6C1, OR6C70, OR6C74, OR6C76, OR6Q1, OR7G3, OR8G1, OR8I2, OR8K3, OR8K5, OR8S1, OR9A4, OR9K2, OTOL1, OVCH1, OVCH2, OXA1L, P2RX2, P2RX5, P2RX7, P3H2, P4HA2, P4HA3, PABPC1L, PACC1, PADI1, PADI2, PAH, PAK4, PALB2, PAM, PANX2, PAPLN, PAPSS1, PARD3B, PARP3, PARPBP, PARVG, PASK, PBOV1, PBXIP1, PCDH15, PCDHA3, PCDHAC1, PCDHB13, PCDHGA5, PCDHGA9, PCDHGB3, PCK2, PDCD1LG2, PDE11A, PDE1C, PDE3B, PDE4DIP, PDE6B, PDE6G, PDIA2, PDZD9, PER3, PEX1, PEX11G, PEX12, PFKL, PGBD2, PGGHG, PGK2, PGLYRP4, PGPEP1L, PHKB, PHTF2, PHYHD1, PHYKPL, PI16, PIERCE1, PIGG, PIGM, PIGT, PIGW, PIK3AP1, PIK3C2G, PIK3R6, PITRM1, PIWIL3, PJVK, PKD1L1, PKD1L2, PKD2L1, PKHD1, PKHD1L1, PKP2, PLA2G2C, PLA2G2E, PLA2G3, PLA2G4C, PLA2G4D, PLA2G4F, PLA2G6, PLA2R1, PLAAT1, PLAU, PLBD1, PLCD4, PLCE1, PLD2, PLD4, PLEKHA1, PLEKHA4, PLEKHG4, PLEKHG4B, PLEKHG7, PLEKHH1, PLEKHH3, PLIN5, PLS1, PNKD, PNKP, PNLIPRP1, PNLIPRP3, PNPLA6, PNPLA7, POFUT3, POLE2, POLM, POLQ, POLR3C, POLR3D, POMC, POMGNT1, POMT1, POMZP3, PON2, POP1, POU2AF2, POU6F1, PPA1, PPEF2, PPID, PPIG, PPM1H, PPP1R12A, PPP1R15A, PPP1R3A, PPP1R42, PPP6R3, PPT1, PPWD1, PRB3, PRB4, PRDM15, PRICKLE4, PRIMPOL, PRKG1, PRMT7, PRODH2, PROM1, PROSER3, PRPH, PRPS1L1, PRPSAP1, PRR30, PRRC1, PRSS12, PRSS21, PRSS36, PRSS55, PRTFDC1, PSG8, PSMB11, PSMC3IP, PSMC6, PSME2, PSRC1, PTCD2, PTCD3, PTCHD3, PTGER3, PTGR1, PTH2R, PTK2, PTK6, PTPDC1, PTPN7, PTPRH, PTRHD1, PTTG2, PUM3, PUSL1, PVRIG, PWWP2B, PXDNL, PXMP4, PXYLP1, PYCR1, PYCR3, PYGM, PYHIN1, PYROXD2, PZP, QPCT, QRFPR, R3HCC1L, RAB18, RAB23, RAB25, RAB36, RAB40B, RAD21, RAD50, RAD52, RAD54L, RAD9B, RALGPS1, RANBP3, RAPSN, RASSF9, RBIS, RBKS, RBM11, RBM43, RBM44, RBM48, RCN3, RCVRN, RDH12, RDH8, RECQL4, RECQL5, REDIC1, REG3G, REM2, RERGL, RESP18, RETSAT, RFC1, RFC2, RFK, RFX3, RGL3, RGL4, RGS12, RHBDD1, RHBDD3, RHEX, RHNO1, RHOC, RHOF, RIMBP3, RIPK4, RIPOR2, RIPOR3, RIPPLY3, RLN3, RMP64, RNASE2, RNASE9, RNF10, RNF135, RNF157, RNF167, RNF181, RNF186, RNF207, RNF32, RNF43, ROPN1L, RORC, ROS1, RP1L1, RPA2, RPAP1, RPGRIP1L, RPH3AL, RPL29, RPL3, RPLP0, RPS16, RPTN, RPUSD3, RPUSD4, RRAS, RRBP1, RRP8, RSPH10B, RUSF1, RWDD2B, RYR1, S100A4, S100Z, SAAL1, SACK1A, SACK1H, SAG, SAMD15, SAMD3, SAMD4A, SAMD9, SAMD9L, SANBR, SARDH, SAXO1, SAXO2, SAYSD1, SCARB2, SCCPDH, SCFD2, SCIN, SCN10A, SCN7A, SCN9A, SCO1, SCUBE2, SDR39U1, SDR42E1, SEC14L4, SEC14L5, SEC23IP, SELENOM, SELENOO, SEMA4F, SEMG2, SEPTIN9, SERAC1, SERINC4, SERPINA10, SERPINA12, SERPINA3, SERPINA9, SERPINB11, SERPINB9, SETBP1, SETD4, SETX, SFI1, SFTPB, SFXN2, SFXN3, SGSH, SGSM3, SH2D3A, SH2D4A, SH3TC1, SHC1, SHISAL2A, SHQ1, SI, SIGIRR, SIGLEC1, SIGLEC12, SIRT5, SLAMF1, SLAMF8, SLC10A2, SLC10A5, SLC12A3, SLC12A8, SLC13A1, SLC13A2, SLC17A8, SLC1A4, SLC22A1, SLC22A10, SLC22A11, SLC22A13, SLC22A14, SLC22A16, SLC22A2, SLC22A24, SLC22A25, SLC22A9, SLC24A5, SLC25A18, SLC25A21, SLC25A34, SLC26A1, SLC26A4, SLC26A5, SLC28A2, SLC28A3, SLC2A2, SLC35A5, SLC35H1, SLC37A2, SLC38A6, SLC39A12, SLC3A1, SLC45A2, SLC47A2, SLC4A10, SLC4A1AP, SLC4A9, SLC52A1, SLC52A3, SLC5A10, SLC5A2, SLC5A4, SLC5A6, SLC5A9, SLC66A2, SLC67A2, SLC6A13, SLC6A16, SLC6A18, SLC6A7, SLC75A1, SLC7A13, SLC9C1, SLCO4A1, SLFN13, SLFNL1, SMC4, SMG8, SMIM1, SMOC1, SMPD4, SMPDL3B, SMUG1, SMYD4, SNAPC1, SNRNP25, SNTG2, SNX14, SNX19, SOAT1, SOAT2, SON, SOS1, SP100, SPACDR, SPART, SPATA20, SPATA31A6, SPATA31D1, SPATA31E1, SPATA33, SPATA4, SPATS1, SPATS2, SPDL1, SPEM2, SPG11, SPHK2, SPIDR, SPIRE2, SPMAP2, SPNS3, SPO11, SPOCD1, SPR, SPSB2, SPTBN5, SPZ1, SRBD1, SRD5A3, SSH3, SSNA1, STAB1, STAB2, STAC, STAM2, STAP2, STARD4, STK11IP, STK31, STK33, STK36, STOML3, STX10, SUCO, SULT1C3, SUSD1, SVIP, SVOPL, SYDE2, SYNE1, SYNE2, SYNE4, SYNJ2, SYNM, SYTL2, TAAR2, TACR3, TADA1, TAF1A, TANGO2, TAS1R1, TAS2R3, TAS2R46, TAS2R8, TBATA, TBC1D8, TBPL2, TBX10, TCHH, TCHHL1, TCP11L1, TCTN1, TDRD10, TECTA, TEKT1, TEKT2, TEKTIP1, TEKTL1, TENT4A, TEP1, TEX14, TEX26, TEX35, TFEB, TG, TGM1, TGM2, TGM4, TGOLN2, THAP8, THNSL1, THPO, THUMPD1, THUMPD2, THUMPD3, TIGD4, TIGD6, TIMELESS, TIMM8B, TINAG, TJP3, TKTL2, TM4SF4, TMC1, TMC2, TMC3, TMC4, TMC7, TMC8, TMCO4, TMEM107, TMEM116, TMEM128, TMEM144, TMEM161B, TMEM171, TMEM175, TMEM177, TMEM209, TMEM216, TMEM231, TMEM234, TMEM273, TMEM54, TMEM59, TMEM63A, TMEM67, TMEM80, TMEM91, TMPRSS11D, TMPRSS15, TMPRSS3, TMPRSS4, TMPRSS5, TMPRSS7, TMT1B, TMTC4, TNFAIP6, TNFRSF10B, TNFRSF10C, TNFRSF13B, TNFSF10, TNFSF18, TNK1, TOGARAM2, TOM1L1, TOR1AIP1, TOR2A, TP53AIP1, TP53I3, TP53INP1, TPD52L3, TPH1, TPK1, TPSD1, TPT1, TPTE, TPTE2, TRAPPC11, TREM1, TRH, TRIM17, TRIM29, TRIM4, TRIM45, TRIM59, TRIM60, TRIM61, TRIM62, TRIM63, TRIM72, TRIM9, TRIOBP, TRIT1, TRMT10B, TRMT2A, TRMT61B, TRNT1, TRPA1, TRPM1, TRPM2, TRPM4, TRPM5, TRPM8, TRPV2, TRPV3, TRPV4, TSGA13, TSHB, TSHR, TSLIG2, TSNAXIP1, TSPAN11, TSPEAR, TTC14, TTC21B, TTC23, TTC23L, TTC3, TTLL11, TTLL13, TTLL2, TTLL3, TTLL4, TTLL6, TTN, TTPA, TUBAL3, TUBD1, TUFT1, TULP3, TVP23C, TXNDC11, TXNDC15, TXNRD2, TXNRD3, TYMP, UBAC2, UBASH3A, UBE2U, UBQLN3, UBR4, UBXN10, UBXN11, UCMA, UGT1A4, UGT2B4, ULBP3, ULK4, UMOD, UMODL1, UNC13D, UNC45A, UNC5CL, UNC93A, UNKL, UPB1, UPK2, UPP1, UQCC4, UQCRB, URB2, USH1C, USHBP1, USP29, USP4, USP45, USP8, UTS2, VEPH1, VILL, VIT, VKORC1, VNN2, VPS13B, VPS13C, VPS8, VWA2, VWA3B, VWA8, VWDE, WASHC2C, WBP2NL, WDHD1, WDR17, WDR27, WDR31, WDR38, WDR43, WDR47, WDR49, WDR55, WDR5B, WDR64, WDR70, WDR73, WDR76, WDR81, WDR87, WDR90, WDSUB1, WFDC1, WFS1, WHAMM, WNK1, WNT10A, WRN, WWTR1, XAF1, XCR1, XIRP2, XRCC4, XYLB, YIPF1, ZACN, ZAN, ZBED8, ZBED8L, ZBP1, ZC2HC1C, ZC3H3, ZCCHC4, ZFAND4, ZFP62, ZFP69B, ZGRF1, ZMYM5, ZMYND10, ZMYND15, ZNF100, ZNF124, ZNF132, ZNF135, ZNF136, ZNF175, ZNF19, ZNF211, ZNF212, ZNF213, ZNF215, ZNF224, ZNF226, ZNF229, ZNF233, ZNF266, ZNF267, ZNF284, ZNF3, ZNF324, ZNF337, ZNF33A, ZNF345, ZNF347, ZNF396, ZNF419, ZNF429, ZNF433, ZNF44, ZNF442, ZNF467, ZNF474, ZNF491, ZNF500, ZNF514, ZNF528, ZNF540, ZNF543, ZNF544, ZNF546, ZNF548, ZNF549, ZNF552, ZNF555, ZNF558, ZNF559, ZNF560, ZNF563, ZNF576, ZNF577, ZNF582, ZNF585A, ZNF587, ZNF594, ZNF596, ZNF599, ZNF607, ZNF648, ZNF655, ZNF660, ZNF667, ZNF669, ZNF683, ZNF688, ZNF69, ZNF692, ZNF71, ZNF749, ZNF765, ZNF77, ZNF773, ZNF774, ZNF776, ZNF780A, ZNF780B, ZNF782, ZNF783, ZNF785, ZNF79, ZNF793, ZNF813, ZNF844, ZNF846, ZNF860, ZNF875, ZNF879, ZNF90, ZNRD2, ZP3, ZP4, ZRANB3, ZSCAN1, ZSCAN30, ZSWIM1, ZSWIM7

Column: 41467_2018_3910_MOESM8_ESM.xlsx-Sheet1-gene_name
Caption: medical phenotypes, we estimated the KO status in each subject for each of these 2**5**  Supplementary Data 5
Genes (6): BRCA2, FLG, FUT2, GSDMB, IRF5, LPL

Column: 41467_2018_3910_MOESM1_ESM.docx-0-Gene
Caption: We identified **1**  Supplementary Information
Genes (8): ANGPTL4, APOC3, CARD9, IL23R, LPA, PCSK9, RNF186, SCN9A

Column: 41467_2018_3910_MOESM7_ESM.xlsx-Sheet1-gene_name
Caption: Forty-seven of the 7**4**  Supplementary Data 4
Genes (13): ABCF1, BTN3A2, CCHCR1, EGFL8, HLA-DPB1, HLA-DRA, HLA-DRB1, OR2J1, PSORS1C1, PSORS1C2, ZKSCAN3, ZSCAN12, ZSCAN9
